Gene lists read by software from the paper's tables and supplementary files (Rummagene). Names were converted to human gene symbols, whatever the organism studied; row order is not kept.

Genes (33): ADAM10 ADAM8 ANXA1 ANXA11 ANXA2 CD226 CD244 CD63 CD81 DPP4 EHD1 EHD4 FAS FLOT1 FLOT2 HSP90AA1 HSPA4 ICAM1 ITGA4 ITGB1 ITGB2 KIR2DL4 LAMP1 LAMP2 LILRB1 PDCD6IP RAB11B RAB27A RAB5B RAB7A SDCBP TSG101 VCAM1
Column: cells-13-01310.nxml-Table_1-Gene

Genes (18): CCR1 CD4 CD93 ENTPD1 GALM GLIPR2 GZMB H2AC21 HLA-DRB1 HLA-DRB4 IL2RG ISG15 LILRB1 PLXNB2 PRDX2 TNFRSF1B TWF1 ZYX
Column: cells-13-01310.nxml-Table_2-Gene

Paper: PMC11353062
